Paper: PMC13684790
Source: Rummagene, which extracts columns of genes from supplementary tables. Genes are given as human symbols even where the study used another organism, and not in the table's order.

Column: v1.xml-Table_1-Disease_gene
Genes (5): RAB27A, ATG9A, VPS13B, LYST, EPG5
